Source: Rummagene, which extracts columns of genes from supplementary tables. Genes are given as human symbols even where the study used another organism, and not in the table's order.

Genes (66): RPL27A BCAT1 STXBP5L RPS6 PGK1 PTK2B DIRAS2 WDR33 ATP6V1C1 GRM3 ACLY IDH2 MAPRE3 ACAN IPO5 HSPH1 RPL7 RPN1 AFG3L2 DNAJC6 RBBP4 CAMKV YWHAH ABCA1 PRKACB TOMM34 PCLO PGD PGP CENPV MYH14 COPS2 ERGIC1 CHCHD6 ARHGDIA HSPA1A GPS1 ATP6V1D BCS1L ATP6AP1 RTN3 DLG4 ME1 KIF1A CALM1 NDRG3 AGK NBEA RACK1 SLC6A17 SHISA6 CALB2 MADD RAPGEF2 FLOT2 PCYOX1 NRXN1 MAOA PRPSAP2 DPP3 CADM3 DDX3X RPS28 OPALIN PPA2 ANXA5
Column: pgen.1009777.s006.xlsx-S5-Unnamed_1
Caption: that they are impacted by Dyrk1a copy number in glutamatergic neurons (Fig 6A and **S5 Table**)  List of proteins that are impacted by the different genetic conditions in the proteomic analysis.(XLSX)  Click here for additional data file

Paper: PMC8480849
